Paper: PMC6396411 (part 2 of 3)
Source: Rummagene, which extracts columns of genes from supplementary tables. Genes are given as human symbols even where the study used another organism, and not in the table's order.

Column: supp_gr.234948.118_Supplemental_Table_S12.xlsx-Rep2_False_Positive_ASE-Gene_Overlap
Caption: Supplemental Material
Genes (2137): PHF20L1 MYSM1 RMND5A RASGRP1 FOXRED1 SRGAP2 GLUL TOLLIP PKN1 SOCS5 SLC13A3 PTP4A3 UBLCP1 BOD1L1 ERCC3 TOMM40 PTPN1 RPS3 B4GALT5 MTHFD2L DPAGT1 NCAPD3 PDE3B METTL15 CDC42BPA PRSS21 FGD6 XRCC1 SERPINB6 CTSZ NMT1 UBE3C COASY POC5 BICD1 WRN SMPD4 ARFGAP1 MFSD11 KATNBL1 POFUT1 GMNN MRGBP ZNF558 TRPT1 ACTMAP SACK1D SNRPC DAGLB ZNF266 PGAM5 HOXC9 TRAF6 HSPA8 BRD8 HSDL1 COMMD1 WDR1 ILF3 DUSP14 MRPS21 ADCY10 CCNY PIP5K1C CCDC47 GDPD5 COG1 PAICS NCAPG GRB10 ZNF530 FAM228B REV3L GLMN KMT5B SCAMP2 DHX37 DTL CIB1 HMBOX1 DMWD CASS4 NSD2 RFC5 NAA40 RECQL4 PSMB10 ZNF200 ATF1 YY1AP1 DDX42 TPGS2 ZCCHC10 RNF34 TMEM128 OPA3 NUSAP1 ZNF600 SLC16A5 SNX11 EEA1 C8orf33 CDC50A SYCP2L ZNF320 CHFR ZNF583 RUFY1 ZNF646 FUT1 EIF3G WDR35 PPP1R12C ADCY7 PHF20 BRAT1 ACER3 ZNF430 PHF14 ACBD5 NCOA1 SRPK2 MAEA PIK3C2A SMIM19 PLCB3 ANTXR2 LARP4B ELOB PSMD11 LANCL2 ERCC4 SPTY2D1 HIKESHI NFATC2 ORC6 DYRK2 TSTD3P MTF2 NCOR2 AKIRIN2 NCAPG2 GOT2 SEL1L3 TAF4B NDUFA5 IBTK POLR2D ELL2 CNST RAVER1 ZNF518B FAM219B RRM2 GUK1 SCLT1 DLC1 NTPCR CRPPA ACSS2 CARD6 DTWD2 UBA6 CAPN12 SRSF9 TRDMT1 NUDCD1 MCM9 PNPLA6 LRRC69 NCAM2 MAPRE2 WDR62 LRBA THAP6 CCNB1 GALNT5 ZNF609 NAT14 EIF1AD LTBP4 DNAH8 RBM28 HIBADH SNX1 MED17 IVNS1ABP ZNF160 HUS1 METTL5 DNAJC4 GYPC SPG11 AP3B1 NOL4L ERGIC1 EIF2AK1 MAPK15 MTREX GPATCH11 USP36 ZNF714 BTNL9 PRRC2C RPP38 REXO1 STAT2 MSH2 CDC73 ARHGAP12 SENP1 CTBP1 HDGF NKAPD1 PIP4K2B TCIRG1 WDR19 TENT2 TARBP1 ELMOD3 TGS1 ZNF681 DEF8 CCDC137 GP6 NCLN PPDPF CHCHD7 AGO4 MTHFSD POGZ KPNB1 KATNIP CD33 ZNF440 MYOT BSG NSRP1 ENDOD1 LSM6 HGS MAT2B UQCRQ PNISR EED GUF1 LMAN2L ARHGEF11 TBXA2R VPS26B MSH6 TASOR2 ESPL1 ASCC3 BIN3 SLC4A5 COXFA4 SH2D1B SIN3B ELL RPAP1 KIF21B SOSTDC1 CCDC32 NAT10 GGH FAT1 TBC1D15 CIAO1 ABCE1 CPEB4 EME1 SLC35A1 GATAD2B GPX4 TMEM135 ATP5ME MTMR9 UBE2G2 STXBP2 GOLPH3L NEK1 POLR3K PAQR3 MS4A6A TGFBRAP1 KLHDC10 SLC38A12 CKAP2L DDX6 PPP5C PBK TUSC3 TBC1D7 NUDT8 CENPF PPAT TMEM165 POLDIP2 PRICKLE4 MRPL14 PPM1K SEPSECS RBL2 PTOV1 AKIP1 DELE1 PLBD2 HSP90B1 IQGAP2 SAR1B SPPL3 TPX2 CELF6 CCDC57 EXO1 BBS10 FAM20B RIOK1 PIDD1 PIGF KLHL5 ABHD17A SERTAD3 ZNF808 CDC7 HDGFL2 DLD NUDT22 SPAST KLF10 FAM227B BAD EPB41L4A MTCH1 NPLOC4 RNF217 EXOC8 STX7 UTP6 TOB1 DRC2 DHRS11 DTNBP1 MRPS14 TRIM28 NR3C1 GATC ANKRD13A EIF3J DCAF4L2 NPAT DIMT1 LSR MCFD2 ADAMTSL5 FOXK2 GYS1 XPO1 SRP72 UBE2W SECISBP2L NAV1 RTCA PPP1R16B CNOT7 RBIS STARD3NL ZC3H3 BICRAL THAP9 ABCA7 SF1 SLC25A10 TMEM98 ANKMY2 ZFP90 CTU2 METAP2 SND1 ZDHHC5 LPCAT4 CPNE7 BCL2L12 SSX2IP TOR3A RFWD3 DOCK7 VCF1 PRADC1 ELP2 SUN1 MMAA IGF2BP1 SNX33 EMP2 ALKBH3 HERPUD2 LCP2 MAN1A1 AIF1L ECHDC3 PDXDC1 ETV1 URI1 STIM1 YAE1 NUCKS1 FBXL12 PCSK9 KANSL2 SMCO4 RABIF THUMPD2 ARPP19 ZNF473 HELB ARF3 CRTC2 ARPC3 FCHO2 NIBAN1 TFB2M CFAP36 SLC22A23 NEU3 CNOT6 ABCC1 TRAF7 GPN1 JMY OGFOD1 ANKRD26 SLBP OOEP WDR36 MBD3 CERS5 MMD MKRN3 HAUS2 MEA1 SEMA4B GLIPR1 RIPK2 METTL25B CENPA CEP295 MASTL ARSG TDP2 SLC2A9 SNRPE HSPA14 PRIM2 TRIP10 TMEM259 MVB12A MAP4 TMEM181 IFT52 DENND5B NAA38 SLC19A2 LMO2 GATD1 EPAS1 TTI1 ITPKC HERPUD1 MAP3K2 MAML2 ARF1 VEZT KYAT3 SAXO6 TM9SF4 ZFPM2 SDHAF2 ABL1 KCNK5 ADGRV1 GANAB AACS SMYD2 DDX39A MKRN1 KIF13B CPED1 GTSF1 PFKM DHFR COQ8A SNRPD1 KPTN MON2 GSDMB ANKLE2 TRMT1 TPM3 ZBTB44 ZNF721 RNPEP RFX7 DDX54 SLC26A2 C4orf33 POLR3G SNAP47 ZNF480 ZNF468 ANLN POLRMT FSCN1 DERL1 STRIP2 ERP29 PNPLA8 MOGS PUM2 KRT8 STAM DHODH RPS13 RAB10 KAT8 PTRH2 HNRNPM LAMB1 BCL2L1 MED21 MYB POLR2L MVD INTS2 DCAF6 CKAP5 ABL2 SRP9 SAMSN1 FKBP11 MLKL RPS6KB2 TAF8 RHPN2 IPO11 TIA1 STRADA CA8 MED20 ANAPC10 MEX3A NUP54 XPR1 PSMD12 FAAP100 MED13L ADM5 PPARGC1B HCN3 MCEE CBX4 ZNF8 TMEM263 ISYNA1 UBE2K TMEM147 ATM SLC12A6 HADHA WDR43 STK11 EHD1 CBFA2T3 COX20 DHTKD1 ZFP36L2 PRKAR1B GADD45A AMFR RNMT IRF3 UBE2I DEXI ZNF319 USB1 MYH7B DHDH CORO1C POP4 DAPP1 PPME1 WHAMM LOC728743 CCT2 ZNF850 REEP5 APC2 CCDC61 NEIL3 FOXP4 CNOT1 NAP1L4 MXD3 SLC5A6 EEF2KMT ARHGAP24 RRM2B TPPP KCNN4 YME1L1 SLC4A2 TRPM4 GAMT PSMB4 UTP23 ADTRP TIMM50 RAP1GDS1 SC5D TADA2A UNC50 STX16 POLR1C ZNF23 GLYR1 IRGQ RAB27A RPL7L1 ATP2B1 PTER MTHFD2 TADA1 LMAN2 GIT2 NEK2 PLEC ERGIC3 ADGRL1 CLPTM1 ARMC6 MYRF ARPC5 SDHAF4 GNB1 NDUFC1 RAP1B TTC31 TRIM37 ESRRA STAMBP FAAP24 SOAT1 BCAT2 ZNF496 TSSC4 INCENP MTR NCOA5 FAM184A ZNF638 TPMT SAYSD1 SERTAD1 USP48 MDN1 ANP32A C5orf22 USF2 NEBL EIF2B4 ADD1 MYO9A CTCFL SLC20A2 NUFIP2 DCAF16 SEC14L1 RPS23 DIP2B NUCB2 UTP15 ZNF184 CHD1 PKLR PGLS TMED3 NUDCD3 AFF1 HHAT RDH13 ZEB2 FAXDC2 DBNL FBH1 NUDT9 AMPD3 NQO2 TRAP1 DUS3L LTK NUP214 CWC27 CHMP6 DPY19L3 TICRR IDUA GCN1 RNF182 IPO7 DYNLL1 ARL15 KNTC1 TNPO1 SPINT1 AKAP1 CRLF3 KIFC3 CAPRIN1 NCOA3 ZNF37A UBXN2A STEAP1B COPA IMPDH1 NT5C3B CSRNP2 RARS2 BLMH TBC1D31 ZNF385A VDAC1 SERINC1 CLCN7 GAK EML3 ARHGAP45 PSPH GYPA SNAP23 IFRD1 IARS2 PALM3 RC3H1 ADAMTSL4 NAT9 ELAVL1 FBXO8 INTS9 THOP1 FDPS ERO1B TMEM185B TRIM52 FDXR ANPEP HINFP DGKZ CFH ZNF775 SMCHD1 ATF3 PEX13 EEF1D ZFP64 SEC31A MOCOS PLXNC1 DBN1 PPP2R2A SERBP1 MYO1D FUBP1 MRPL22 ZNF512B TMEM64 FBXO11 ARHGAP21 RAB11FIP5 CYTH1 SART1 MAPKAPK2 KIF26B HROB LPCAT2 ARHGAP35 SERPINB1 ZNF292 AFF4 CPSF6 SLC10A7 CSTF3 CSNK2A2 ITPR3 FAM193B CEP350 GNAS SLC7A11 TMEM218 BIRC6 CHSY1 E2F3 EFTUD2 GTF3C2 PLEKHH2 IQGAP3 APRT PTK2B TTC27 TMC6 CCND1 PARPBP SNX22 GNPAT AHI1 CTSC LSM4 UQCC3 MRPL9 NBPF1 BLOC1S3 CARHSP1 DUSP22 RALA MROH6 URB2 TSPAN13 NIFK FBRS ARL5B TM2D3 JADE2 CMIP PKP3 E2F8 ZNF180 ZNHIT6 USP46 GSE1 DR1 FLVCR1 MTURN MFSD12 CYP2R1 BLVRB SDE2 TRA2A SLC18B1 TRAF5 CYB5R1 VMP1 ZNF215 REPIN1 TPD52L1 VEZF1 HAPSTR1 CDKAL1 DUS1L MRM2 TAF1D RPL31 PPP1R12B NSMCE1 SLC30A7 CR1L FASTK RNF144A TRPC4AP RTF1 ZNF561 SLC36A1 SLC7A6 MED24 PIGT ZDHHC4 UBN1 LPIN3 USP10 SMARCA4 CFD FERMT3 ATP23 SLC37A4 TTPAL FOSL1 SEH1L MADD PRPF3 AP2B1 NBAS ADGRE2 SH3GL1 MED26 XYLT2 SLCO4A1 PAQR8 CEP57 MSANTD4 ALDH1A2 MLX ABCF2 OPN3 PHYKPL HNRNPLL NDUFA2 SPINDOC ZNF529 MEN1 PWP1 DNAAF5 KRAS YWHAZ RPTOR DUSP1 H2AZ1 GTF2F1 ENTREP3 ISOC1 JUP PRRC1 UBTF RNF114 POU2F1 HYCC1 YEATS4 TIMELESS YIF1B EIF2D FER FTO CDC25C PPTC7 ALKBH8 DFFA TUBB3 PC METTL1 MTRES1 ATXN7L3B SMARCE1 ILRUN MIER2 DHX57 PANX1 WDCP IK ARFGEF2 MMP17 SRCAP USP15 TPP1 VOPP1 TMEM175 NSL1 UBE2Q2 CEP192 TPM4 MED16 THG1L SASS6 LLGL2 MARK4 ACTN4 KIAA1191 RPS12 KNL1 ERCC1 KIF18B VIM ABCB8 COPZ1 TMC8 ECM1 MAFG UBA2 LMBR1L GRAMD1A KIAA0513 CBFB CARD11 PABPC1L PPP1R21 TFRC RNF111 CACTIN ZNF444 SMUG1 MCPH1 COA6 BRD9 PI4K2B CENATAC LYSMD3 RCCD1 FUS DNAJC5 HSD3B7 POLH FDX1 IPO9 GALK2 PRKCQ SNX17 RREB1 TMPRSS9 LUC7L SRSF1 TMED5 BTBD1 LONP1 PLAGL2 AP2A1 RAB2A GOLGA4 NR1H2 KMT2C ANKS1A RNF166 NFAT5 MAP3K4 ZDHHC17 SLC41A1 MON1B RBM33 SMG7 DMPK LIN9 VRK3 PRPF18 ZCCHC8 VPS41 CHORDC1 LMNB1 SCIN CRTC3 TUBE1 CRAMP1 ZNF678 ITGA2B LYST ZMYND11 POP5 DOCK2 PIGK CAPN1 EML4 ACTR5 ZNF701 HOXB9 DCP2 FRRS1 ATF6 PCBD2 PRDM4 MTG2 PNKP ZNF766 NDUFAF6 AURKA ZNF627 PTPRS E2F1 FMNL1 GGPS1 CCP110 MAN2A1 CDK10 PIGU GIPC1 FBXL8 PKIB SPRY4 RCOR3 ETNK1 ZNF517 ELP3 ORC3 GRK6 MDH1 AAAS CFAP161 APPL2 ZNF708 WDR55 PRKCSH CAPN2 TMEM209 KRI1 RAN TOP6BL TOP1 SDC4 DCTD PLRG1 ZC3H11A XPOT SLC39A11 XAB2 ALDH9A1 H3-3B GID8 PLIN3 UBE2J1 NDUFV1 ERI2 ZNF324 EID2B GPT2 ACBD6 F2RL3 RILPL1 ABHD2 SRPRA DNAH14 MACROD1 UBXN6 DIRAS1 HNMT ACOX3 BRPF3 GLRX2 BTBD10 C2CD2L TSFM CCDC18 ZFPM1 PGGHG ADSS2 IMMP1L TESMIN COA1 TMEM94 PCMTD1 FAM13A EDC4 NUBP2 SRPK1 TAB2 TTC32 RBM14-RBM4 EIF2S2 KDM4B ICAM5 MGST3 DENND4B ZNF428 GCFC2 NOL7 FASN BET1L IL27RA LACTB HNRNPDL DENR NUF2 ATP2B4 STRN4 PHB1 PSMD9 CAMSAP2 CHP1 NHERF1 SAFB2 BLZF1 TMEM63A RHOQ ARFGAP2 DENND4A CNOT2 ADAT2 LETMD1 MBOAT1 ICAM1 HSD17B1 PGM2 HNRNPA1 TRAPPC11 GNS ATP5MC1 NCR3LG1 ZNF524 WDR91 NAA25 LPGAT1 ATP8B3 MACIR PSMA1 ADIPOR1 TMEM214 NECTIN2 SLC30A6 SMAD5 PUS7L RNF32 OCIAD1 ZNF207 TNPO2 MTSS2 GOSR1 CEP135 ZC3H18 PMM2 ZNF83 UQCC2 FTSJ3 TEAD2 ZNF93 NOL11 ZNF429 SCOC SLC39A3 WT1 ATXN1L CNIH4 TMEM179B RAB3GAP2 C6orf132 MRPS18C PAK4 PELI1 NCAPH UNC119B PTGES3 PANK3 MTMR7 DHX38 LEMD2 TATDN3 FAM220A RAB33B MED25 TIPRL POGLUT3 CDC42EP4 PRUNE1 PTGER3 ITGB3BP PRCC MLLT1 KIF13A CTDSPL2 CKS1B TCHP CALM3 RHOH TRIM25 TBCE MRPL4 RPL30 TMUB2 NUMA1 RPL27A PCGF2 USP1 CDT1 CCT3 TMEM41B SMAD3 MFHAS1 ORC4 THEM4 GPATCH8 SLAIN2 CTH CNOT12 ENTPD4 SUGP2 BPNT2 BUB1 SMYD3 WDPCP MLEC SLC38A10 MEF2A PLK1 TARS3 DCAF8 AATF PCMTD2 AKR1E2 INTS10 HNRNPA2B1 GUCA1B RABGAP1L SLC38A1 RASA1 FBXL18 SLC11A2 LRRC14 CEP85 VPS11 ANKRD40 NR2F2 TCF3 CHD6 TSEN54 RFXANK ZNF584 SENP6 SNRPG SPAG1 KDM7A ZFC3H1 CDK3 PGAP2 HMGXB3 SPRED2 BRMS1 WDR45B MYO18A LENG8 DEPDC1 WRNIP1 NUDT1 YIPF3 LBX2 PDE4D ZCCHC14 EXPH5 DNHD1 GRHL1 CENPH LRP5 RALY ZNF251 MGA SLC27A6 COQ7 RBBP5 GABPB2 ARID4B GIT1 SELENOW TMEM129 COP1 BRIP1 ALMS1 RHBDF1 ANKRA2 LARP7 TBC1D17 SNX19 RAC1 ZBED11 FXYD5 ZC3HC1 KRR1 DENND5A ZNF140 CACYBP FBXO27 MAP2K7 YWHAB DSTYK CCDC106 KDM3A KSR1 MAPK14 SLC61A1 TRIM66 TACC1 TRIM11 DESI2 CD46 PTPRB ICE2 FANCA WDR26 KLHL12 GLB1L2 NFXL1 PRPF31 ACLY PCBP2 ZNF675 POT1 CDAN1 SLC7A6OS ASAH1 PPP6R1 CCND3 LIN28B SIL1 CAPRIN2 B4GALNT4 TRIP4 ALG6 RSF1 DCLRE1C C17orf67 XPO5 ZNF507 BLVRA ECI1 ZNF417 HOXB3 SSC5D ZNF24 EIF3E RHAG ANKRD17 PEAR1 KIF5A METTL13 TMEM106C SH2D2A ATG4C GALNT2 VPS13C ASPH CHRAC1 PUS1 HMG20B INTS15 TMEM63B TRAF3IP3 HEY1 LRRC40 UBR3 TIPE1 KDM3B UNC5CL RPL18 OGFOD3 LIN7C ALKBH7 RAB11FIP1 DYNC2I1 MICALL2 FBXO31 CRTC1 PLPPR2 C15orf40 KIF2A NOL10 UBE2O SMYD5 ZNF512 AMBRA1 BLTP2 SPATA9 SLC39A14 NUP107 TDRKH FEM1A PLEKHG2 DRC8 FLYWCH1 PCYOX1 MSI2 TYRO3 SELENOI IL16 PARD6B ATG12 PLTP HSPA4 TRMT44 DUS2 CLTC KIAA0232 SEC11A RNF139 KMT5A UBR2 PUS7 CTTN TACC3 AUP1 RPUSD4 RASGRP2 INO80 TP53BP2 SSR2 VAMP4 ODC1 LASP1 COG5 COQ5 GOLGA8A RHOG TAF1B GNA11 KLF1 IMP4 CD59 RPS16 R3HDM4 RAB3IL1 HPCAL1 BCL10 C19orf12 HNRNPU SIPA1 HERC3 HK2 PSMC3IP ITSN2 PIGQ PRKAB2 RCSD1 YPEL5 HIVEP1 NELFCD PTBP1 NDUFS8 ZNF768 SSR1 DNTTIP2 VPS9D1 TRAPPC4 NCSTN RNF141 MRPS11 CHEK1 C12orf76 SMARCD2 SLC71A1 APBA2 SEMA6C TMEM167A CHST10 BAK1 LRPAP1 CYB561 TEX261 MAFK ASPSCR1 FAM89A RUVBL2 MLXIP C1GALT1 BCAT1 KLF6 ERI1 LRRC8B OGFR LYL1 SPRTN TIMM10B ZGPAT DCTN5 FOXK1 NUDT5 GTF2H1 KLF13 CDC42BPG SLC35F5 KCNH2 CTSA CIB2 HMGA1 BAHCC1 TIMM13 RPL8 PKM PRKCB RANBP9 PSMC5 SF3B3 FBXO46 ROCK2 MLLT6 USP34 ZNF146 SYDE2 SPTA1 TCERG1 TBC1D19 PRKD3 HSBP1 ZNF28 ASRGL1 ROGDI PLEKHF2 ARAP3 PSMD3 CYFIP1 CTSB ASXL2 MTMR4 YTHDF1 LDAH TOR1AIP2 USP35 RASSF5 TAOK1 TAF15 UQCRC2 NUP153 PDS5A CTSS CNN2 FBL ZMIZ1 MDM4 ZNF397 CDC27 RINT1 SIRAL1 CBX2 ARHGEF2 FAH VDR FZR1 AAK1 CNOT11 PNO1 MTNAP1 STIP1 RASGRP4 ANKRD11 H3C4 HNRNPH1 MCUR1 VPS35L TSNARE1 ZBTB7A INSIG1 SUPT7L RPRD1B IRAK4 ZNF283 OBSCN GAB2 KLF16 CHD9 H2AC6 HARS2 ABRAXAS1 ZNF493 RAPGEF1 RAB11FIP3 E2F7 CCAR2 HAPLN2 EXTL2 JUND LSM14B BCAN RIPK1 PCSK7 COX7A2L CYREN SCAF11 CLEC16A CTCF LAPTM4A PAX8 ACACA E2F4 CBL FCRLB CCDC92 CHD1L CHLSN IER5 MLYCD LAMA5 SERPINH1 CREG1 APAF1 ZRANB2 LRRC28 PRDX5 SLC35E3 PACSIN1 PAPSS1 STAU2 RPLP2 CD151 ZNF611 DNAJB6 SPARC WEE1 ZNF77 BKGD RPS7 PREPL KEL UTP20 CD2AP STK38 GTF3C1 ZNF276 IFT140 SENP8 AGGF1 GFPT1 ASTN1 LYPLAL1 ZFTRAF1 AEN CANT1 TMEM127 MAP1B NUP93 PCM1 NFIC RBM39 MBTPS1 RNF149 PLCG1 SLC15A4 DMXL1 FANCI GRPEL2 COA5 POLG KLHL3 SFSWAP PIEZO1 STXBP4 MFGE8 EEF1G TNPO3 PTPN18 SYNRG PLCD3 ZMYND8 UBXN1 TRIM21 ZNF431 PFKFB2 WDR59 MEIOB RPL9 C6orf89 SIRT3 AHCTF1 DBF4B DOT1L ZNF346 HELZ FAM111A TIMM44 FAM149B1 ASPM SGMS1 SLC38A7 PPP1CC SRSF7 NRIP3 DNAJC6 UCK2 IL40 DCXR PEAK1 ZNF555 SAE1 NLN CAPN15 DUT EEF1AKMT3 PLEKHO2 ST7 ZC3H4 TIRAP ANAPC7 KRT10 LEPR LARP1 SHROOM1 DPP9 SEMA4C ZNF260 COQ8B FHIP1B ACP1 TUBD1 ZNF562 EGLN1 UGGT1 LMO4 CLCN3 JARID2 BIRC5 RAB29 MAD1L1 PSME3IP1 CNPY3 BTG1 IMMP2L SREK1 KIF20A ACOT13 VPS37B TDG BOD1 SPCS3 CDYL ANO9 RSRC2 EDARADD MTA2 ZFP41 CYP4V2 TELO2 CCT7 LONRF2 CATSPER2 PYCR3 PTPN7 TAF4 SPRYD4 WIPI2 RHOBTB3 TNFRSF10B ZMAT2 PTPRH AP2A2 SRA1 LTO1 TPM1 ACAD8 TM7SF3 ZNF7 TBK1 PSEN2 DCPH1 ATP5F1B XRCC2 METTL22 IL18R1 RO60 XRRA1 SH3BP2 TCFL5 PPIP5K2 TRIM3 SLC35F6 HERC2 ZFP30 E2F5 MRS2 TUBGCP5 SLC12A4 ZNF641 NFATC3 TRIM58 ZNF202 ZFYVE28 KLHL42 PFKP NTRK1 SPATA2L GMPR DST ADPGK COMMD10 RALGAPB RMND1 GSPT1 RRM1 STX6 ANKRD42 ATG10 CIT UIMC1 PPP3R1 EPS8L2 JRK TMUB1 ERMARD LDLRAD3 ELMOD2 POLE GADD45B PGAP6 RNF187 SNRNP25 CERS2 AMMECR1L DGKQ HDDC2 GMEB2 SLC25A39 RAD17 ATXN7L1 TIGD5 RNF213 MICAL2 CAND1 VEGFA FRS3 PRDX6 IGHMBP2 SNX8 LRRC59 RNPS1 ZNF106 RSU1 SLC7A5 CHAF1A TJP1 PGPEP1 EFCAB5 SNRNP70 SPCS2 IPO8 ST8SIA6 FNTA PHOSPHO2-KLHL23 LDLR MAN2B1 DIDO1 ANO6 SERINC5 HIPK2 SRP19 PSD4 PRIM1 PHACTR1 DHX35 H2AZ2 SMG1 HDAC7 SLC17A5 HILPDA COLGALT2 SINHCAF SPAG9 ZNF91 MAP4K4 MPV17 LCORL MBOAT7 PRCP NUP42 NBN AMDHD2 LAMTOR3 TMPO SART3 ITGB1 TTC13 BCKDK QDPR RPS21 FAM114A2 KRT18 BABAM1 CDC34 MAP3K8 MAPKBP1 LIMS1 WASL COPG2 HDAC5 TIMCC NARS2 CEBPB NACA ACTR2 IST1 SCRIB ZNF800 TAF1C RGS5 ORAI2 AGBL5 GSTP1 ALPK1 TOP1MT SLC27A1 MED13 GINS4 SPMIP4 GPI ECHDC1 LARS1 ATP6V1C1 PLA2G12A BCKDHA ARL16 PRMT7 SUPT5H QSOX1 CALCOCO1 ERAP1 CNNM3 QTGAL ZNF514 MYO9B FAM193A ARHGAP25 SMIM7 CALCOCO2 DDX5 NCOA7 AKT2 RPL34 HERC1 BAIAP2 TRAPPC12 ZFYVE19 USP53 KIAA1328 KLHL8 FBRSL1 SNRNP200 AP3M2 APC MANBAL MTCL2 CHD2 NAA15 CBX5 BTBD2 TUT1 POLR3D SBNO2 CPAMD8 RAB35 CD55 USP24 ATG13 UVSSA SPRED1 CASP6 PTCD2 FDFT1 KLHDC4 TJAP1 GALNT6 WWP2 TNFAIP8 ZUP1 TBX19 DDX18 NUDT19 SH3YL1 STC2 DOCK4 MFAP3 DNAJC17 CABLES2 TARBP2 SLC39A8 VASP ERN1 NACC1 SOCS3 SLC1A5 ZNF777 ABCA3 TBC1D14 TLDC2 NEDD4 ZNF268 KNSTRN SCARB2 SLC37A3 LIN54 HFM1 SIK3 H2AX QRSL1 NUDT12 RAD51C RMI2 MEAK7 PCGF3 TRAPPC5 GCC2 IKBKB COG4 POLA2 HMBS RPS15A PRMT2IP SELENBP1 KLHL7 ZKSCAN2 RPS6KB1 PEX6 CCDC93 NT5DC3 KCTD5 OXR1 CARS1 DGKE IKBKE ZFP1 PGP SPPL2B SYMPK NDUFS7 AGAP3 PREP SIX5 ANKRD13C ASB13 SLC25A37 MRM1 EPHX2 SLC60A2 PABPC1 PRKCA STT3A MAP2K2 VMA22 ZDHHC7 PSAP MCAM SETD6 SETD1A DNM1L ZBED5 ETFB RTN4IP1 GOLGA3 BCKDHB BRME1 TRAK1 CFAP68 RPLP0 TARS2 PGS1 STARD7 DRC4 MPV17L2 COQ2 CORO6 NIPA2 SACK1H MRPL28 DCUN1D4 ULK1 ZNF100 MRPL10 ARID3A ILK LMBR1 OSBPL5 CPNE1 CEP170

Column: supp_gr.234948.118_Supplemental_Table_S12.xlsx-Rep2_False_Negative_ASE-Gene_Overlap
Caption: Supplemental Material
Genes (1641): PRRC2C TADA2A MPPE1 ZNF592 CCDC61 CFD AAK1 RIDA PAPOLG BIN3 ASXL2 CTNNBL1 EIF4H CCAR2 CHAF1B CRPPA MGAT1 TRIM25 KLHDC10 AGPAT3 LRRC8B CERS5 TBC1D1 MBLAC2 ZNF646 PACSIN3 IMPACT EXTL2 SH3GLB1 RWDD3 PCMTD1 C11orf58 ZNF850 MFSD12 POFUT1 MICAL1 DBF4B DTWD2 HFM1 HMBOX1 ERN1 POLR2C TRAPPC12 MEAK7 AP2B1 TFB2M POLR1A ZNF653 SPSB3 SLC39A8 HADHA USP24 NUP107 BAHCC1 RWDD1 ABCC1 TP53BP2 KIAA1328 TMEM209 KIF7 DYNLL1 CAMKK2 PPM1B CRAMP1 CYB561 INSIG1 MDM2 CHLSN CCDC69 WDCP STC2 TMEM94 ZNF496 USP47 NDUFS7 TMEM109 PPP3R1 ABHD15 ASTN1 MYB NUDCD3 VEGFA DCUN1D4 ZNF787 DPY19L3 EXTL3 DSTYK ZSWIM9 SERPINB6 USP3 EEF1D GTSF1 DNAJB14 C2CD2L ATXN7L3B SPCS2 TDG FBXO11 AGPAT5 DBNL GAMT DPP9 NUMBL RCOR3 ZNF292 TP53INP1 SLC8B1 TTC9C AFF4 RPS9 NSL1 TMEM186 SFXN5 PPM1G DAPK3 MAPK13 ZNF714 HEXB ZNF45 TSEN54 CHSY1 PFKP NNT ACSS2 B4GALT5 CPNE3 RPAP1 ATP5MC2 CHCHD3 IMMP2L ABCA8 UBN1 NUF2 CNOT1 TRA2A PPM1E WDR91 RHOH DGKQ INTS10 TBCE TTC32 CNTNAP2 CEP135 USP34 TOMM40 GMEB2 VMAC MYLK3 GSTP1 ZNF623 SEC61A2 TBK1 COQ2 STK10 KDM1B INTS4 SHKBP1 POLRMT FGD6 PPAN-P2RY11 DNAJA3 CELF1 P4HB ZNF808 MED24 GATD1 IRF2BP2 CEBPZ SENP1 MICALL2 MIMS1 PLK4 TCFL5 SLC13A3 CEP104 NAP1L4 TMA16 KLF3 TARBP1 PGAP6 LRPAP1 CEP192 SLC20A2 LDLR SLC15A4 ARID3A SEC31A CDC34 CUL5 XRCC2 ZNF611 TIA1 UPF1 YTHDF1 HSD3B7 TRMT44 HERC1 BCL10 TMEM41B PDE3B FRS2 SLC4A2 EML4 LYPLAL1 ANXA5 LYZ ARHGAP12 LYSMD3 DNAJC24 GRAMD1A BANP UCHL5 TMUB2 SMC6 PNPT1 C6orf89 HNRNPH1 MAP4K3 LIAS RAB3GAP2 HIBADH USP33 DDX11 GNG13 NEBL CALM3 DNAAF10 UBE3C MORN3 C11orf24 RINT1 CACTIN GATAD2A FEZ2 STIM1 ZNRF1 CACYBP HMGCR KIAA0825 DNAJB6 LYAR EML2 PSMA1 PUS7L PCNX3 SRSF4 SMG1 CNOT6 CSMD1 POT1 SLC35F2 RAB11B NEK2 IRGQ REV3L ITGB3BP TGFBR3 PHACTR1 ZFYVE28 SART3 SLC35A4 RSF1 CERS2 HROB ATP2A2 TMEM87A ZMYND8 PCMTD2 USP36 SMARCA5 ARHGEF11 RO60 USP2 MAP2K2 C19orf12 C1orf54 RHOBTB3 ZNF678 TBC1D7 ZNF626 RPP38 NCOA3 ZNF33A SERINC5 HTRA2 CRACR2B RNF43 LARP4B MED25 CEP350 TARS2 NR1H3 MAN2C1 PARP6 MS4A3 E4F1 HS1BP3 TOR1AIP1 CD46 PANX1 ZFYVE19 SLC22A23 ALDH1A2 HNRNPDL XPO5 FUBP1 DNAJC5 KIFC3 PET100 SLC7A11 MTG2 NPRL3 PPCDC NDUFB9 RBM27 MAP3K7 HSP90AB1 RNFT1 CSNK1G1 PCGF3 CIB1 ZNF696 CR1L ADPGK SEPHS1 HUS1 LIPT2 LGALS8 TRPM4 FBL KYAT3 ST8SIA6 CYREN MCFD2 RPL7 ZFAND2A BMP1 MARK2 RBM47 E2F3 MTCH1 SRSF8 SRSF7 RNF111 ARAP3 MPG NAT9 UBE2Q2 MGA TESMIN ERO1B COPE IPO7 ATF5 ATF1 LPIN1 CBLL1 NAA38 ZNF785 AP3B1 SCOC ADGRE2 NRF1 RRM2 DDX46 ATP2B4 IQCH SLC37A3 SRSF9 NQO2 WT1 ZNF565 ZNF638 TBCD LRRC69 SOAT1 R3HDM4 SMARCE1 TSTD3P SLC25A44 PSMD3 CAND1 TATDN3 ADIPOR1 BIRC5 CUX1 ZNF529 NR2F2 ZNF431 AMBRA1 PHKB SLC1A5 NBAS SRP9 HERPUD1 PLRG1 KNL1 TMEM183A GNA12 H4C8 RCHY1 MRPL10 PARP12 HPCAL1 IPO9 ZNF101 HNRNPD VANGL2 CHST10 WASL ARL15 IMP3 STRIP2 NR2F6 PMM2 PHF20L1 CKAP2L SENP8 TCERG1 SMAD5 TMEM135 FAM89A TSPAN13 RNPEP ATXN7L3 DAGLB SLC18B1 XPR1 RARS2 JARID2 PCNT PFKFB2 TSLIG2 ATG4C DCLRE1C CLINT1 SUGP2 HNRNPU RFX7 AGA BABAM1 SECISBP2L HACD3 SIK3 SLC20A1 COLGALT1 GRK6 NUDT12 ABCB8 ZNF775 CARS1 DGKZ BSG ARF1 TTC13 MSH2 TBX18 SLC41A1 MRPS10 GALNT7 HSD17B4 NEDD4 B4GALNT1 HMMR MRPS21 CCSAP POLR3D SEC16A HSP90B1 ZNF784 DLD RBBP5 CCND1 PTER KAT6A ZNF562 TRMT61B PTPN18 HOMER1 RPS23 TAF4B AIMP2 WWP2 SF3B3 EBNA1BP2 PIP5K1C SS18 NOL11 HDAC7 JRK SYDE2 ADAMTS3 ITPR3 GNPDA2 MAPK14 PSMD12 CHD1L ESYT2 ZDHHC5 MR1 GAREM2 NAGK DERL1 ADD2 NRIP3 NOTUM TPCN2 IKBKE DDB2 POLK DAPP1 TCOF1 MKRN3 GGPS1 ENDOD1 ATP13A1 UNC13D MAP1A HELZ2 MBTPS1 RAB2A SLC7A6 ARPC3 NFATC3 FBXO31 ZNF215 MON2 TMPRSS9 RBL2 ZNF43 YWHAZ NACA SYNGR2 OSBPL3 VPS11 TIMM10B ETFRF1 CDKAL1 TICRR RNF26 LETMD1 GCN1 SDCBP SOCS5 CCNY MED17 PPP1R21 SNRPE CFAP161 UBE2Z RNF217 ORC3 CARHSP1 FBRSL1 CEP57 RDH13 PHF21A INCENP AP5Z1 BAX WRNIP1 VPS13C IKBKB ATF2 GAN SMYD3 FOXK1 CPNE1 STXBP4 CYB5B DHX38 TYRO3 CHD9 PUS7 CEP85 UBE2K UQCC2 SLC30A6 TMPO PREB HSPA8 ENTPD4 SMARCA4 MTMR2 SYCP2L NUFIP2 TPMT HBG2 SIRT5 STXBP2 RAB11FIP1 ELL PAICS TMC8 IKBIP TASOR2 FRMD4A RNF214 PUM2 ZNF567 TRDMT1 POC5 EMC2 TJP1 C15orf40 ST7 MCIDAS DHX37 DPH5 PRPF40A RIC8B RRP8 ABRAXAS1 ACBD3 MRPL42 COA5 SAE1 BRPF3 DGAT1 TNRC6A RTCA ZNF823 FOXP4 TOR1AIP2 MTR PDE8A KCNC3 MGST3 GNAS MAP3K8 CCDC43 TMED3 PDGFA HERC2 CREG1 RNF130 ISOC1 IGF2BP1 NUCB1 HSPA14 CASS4 KIAA0513 ERI1 GCC2 WDR43 SRP72 FAM217A RPTOR SNX19 NELFCD CEP89 EIF2D DDX6 ZNF585A RPRD1B GFPT1 NCR3LG1 AVL9 CENPF ZNF76 TAF1C LHB TGFBRAP1 RSRC2 ABL2 IRAK4 SP6 HSPA13 IBA57 MTHFSD MAPK8IP3 U2AF2 NUP205 CTTN TMEM128 SCYL3 ZCCHC8 ZCCHC4 CTSZ OSBPL2 ADSS2 CELF2 RAVER1 GOPC LIN9 MDN1 ARHGEF2 BLM STAB2 PTRH2 ZNF429 CRLF3 CARD8 RETREG3 DIRAS1 PRKD2 HSD17B11 SNRPD2 TJAP1 GYPC GAK ACAD8 RGS5 CCT2 ZFAND6 FANCA PGS1 EDC4 DNHD1 LARS1 AHCTF1 MED26 CSNK1G3 ACOX3 NFIC MRPL9 ETNK1 ZNF777 ATP6V0A1 IL16 DPP8 GDAP1 CDC42EP4 CBFA2T3 MLX UVSSA ZFTRAF1 NIBAN1 SLC35B3 HMGA1 EIF4G2 MROH8 SMARCD2 INTS7 YME1L1 ELP2 WWOX HACD1 MMP15 RABGAP1L CAPRIN1 RPL27A AEN SSC5D ARMC6 VIRMA SDHAF4 DYNC2I1 EIF3G SEC24D MAN2A2 GSS LUC7L SLC25A10 FANCI RFPL4B EEF2KMT PLCG1 TMEM165 ZFP36L2 ELL2 ZNF546 IL23R VCF1 NUP153 RPS6KB1 SIN3A STRN RNF166 WDR36 KIF13A MAEA UGGT1 HOOK2 EIF3J OSBPL5 CDIP1 TIMM44 CHMP2A ZNF346 ZNF512B GTF2F1 USP15 SSH2 GIPR TIGD5 SLC25A37 AKR1E2 TMEM131L GCFC2 CFH SLC25A23 CLTC AMPD3 MLLT6 BLVRB PUF60 CPEB4 THOP1 GDPD5 ELMOD2 VAPB RMND5A BTBD1 NAGPA STRADA ZNF800 HINFP IQCE SART1 MYSM1 MIGA1 ATG10 LAMA5 TAB2 PRRC1 STMN3 LUC7L3 CYTH3 ATP5MC1 RBM33 ZC3H18 MAP3K10 GADD45A MRPL23 CPSF6 CHD2 SOCS7 AMN1 SCAF1 PIF1 LTBP1 ABCD3 ST3GAL3 ASNS NR1H2 GLYR1 PRDX6 RASA1 PEX2 ZNF600 FBXL5 SLCO4A1 SCAMP2 PUS10 GRB10 VPS9D1 BCKDHB PKN2 ASB8 SELENOI CCNT1 ISOC2 MED16 TNFSF9 RPS6KA4 CCND3 WDR35 DENND5A FBXO9 PPP1CC UBA2 LAMTOR3 ADGRV1 PLK1 GET3 ZNF761 TBXAS1 PYCR3 RSAD2 ZNF300 NSMAF VAC14 CBARP METTL2B ATG4D NFYB CDC7 PKP2 CDK10 TPM1 TRIM4 ZNF2 ACER3 SLC35F6 SETDB1 UNC50 STRN4 NUCKS1 LONRF2 NBPF1 MSI2 EPN1 LYN KIF3B ZNF649 EDEM3 NCOR2 RAP1B SEH1L PRIM2 MYO9B THAP5 PSKH1 PPDPFL SERBP1 ACOT13 LRRC45 NCAPH CLEC16A CIT TOP1MT C2CD3 GNPAT ANKRD11 ACTR1B NT5DC4 CTSB TMEM259 FBXO3 SRGAP2B FPGT-TNNI3K AP2A2 POLG CHORDC1 BCL2L12 GORAB SLC71A1 STAT6 APLNR PER3 ZNF697 TTK IL40 EHBP1 TEC RNF4 H3C7 WDR59 ZNF91 FAH RNF182 ANK1 TPD52L1 ATP6V1E2 TRIM66 L3MBTL3 SH3GL1 FOXO3 NAA25 PGM2L1 GRK4 ATG12 ANKMY2 UIMC1 TEAD2 MRPL19 NCSTN FGGY COG2 YIPF5 APPL2 KEL ANKRD46 ZNF266 NDUFS8 ARHGAP24 PRR7 SENP6 GP6 FASN HINT3 MAML2 TOR3A MCM9 ZNF493 HCN3 BBS2 KIF18B UBE2M ITPKA TTC31 FHL2 SAMSN1 CTDSPL2 ZBTB44 FBXO8 AP2A1 ACLY HOXB3 LRRC14 TUSC3 PDCD5 STT3A UTP23 ABCA7 NCLN ZYX CHD7 ZDHHC17 PIGT TOMM20 AKT1S1 RAB22A CDC73 SHARPIN DDX42 LSM12 COQ8B ARHGAP35 MCM3 ASPSCR1 CNST RPL34 NCAM2 TTI1 SLC38A12 CAPNS1 ICAM5 KCNN4 WDR18 DNAJC6 TMED7-TICAM2 CIAPIN1 TNKS KATNB1 FAM193A NUCB2 SIN3B OPN3 ATG2A NFIA WEE1 RPRD2 ANO8 TSEN15 FCHSD1 LSM10 ZCCHC14 DHODH ZNF816-ZNF321P ZNF320 PFKFB3 RIPK1 RRM1 SCARB1 ARFGAP2 KLK1 CC2D1A RPUSD4 SERPINH1 SPTA1 USP10 WWC2 MARK4 PRKCA DVL3 RNF146 APC CD83 PHGDH PNPLA6 FTSJ3 SF1 PIEZO1 METTL1 ARHGEF10 FAM13A PCYOX1 AARS1 ADD1 VPS37A SNRNP35 HMGXB3 RPS13 NUP214 FDFT1 REXO1 SH2D2A RNF32 TRIM33 PLEC IL1R1 ZDHHC2 APBA2 FSCN1 IGHMBP2 KDM4B ZNF584 NPAT PPARGC1B OGFOD3 NT5C3B PTK2B MANBAL FBH1 MED29 SLC30A5 ZNF512 UNC5CL NCOA6 RBM28 ANGEL2 ECM1 BLTP3A DNMT1 RREB1 PPP2R2A SLC11A2 CRTC3 CDC42BPG FARS2 NAAA TRAP1 EML3 BRME1 METTL13 LRP8 HNRNPM ESPL1 BRD8 ZNHIT6 DDX59 CCT3 FER CNOT2 CENATAC CPED1 S100A13 VPS28 RPL7L1 PABPC1 CHAF1A TRPC4AP GALNS VWDE PLEKHB2 KLF16 MRE11 PRPF3 TMEM63B SRGAP2 ENGASE CA8 KNTC1 UBR2 KIF21B DSN1 SPRING1 RPL9 ITGB3 HNRNPL NDUFB7 LMBR1 HES4 CYTH2 ASB13 RAB35 KGD4 MLXIP TCF3 GIN1 IST1 UHRF1 MICAL2 THUMPD2 PTPRS ZDHHC7 ISCU PRIM1 LASP1 DUSP12 FDPS VAV1 BTN3A2 ACTR6 RNF213 CAD CPQ SLC12A6 BPNT2 SRA1 MBTD1 FANCL SNX17 LIG3 PPAT SAXO6 LRRC57 COPA THOC6 CYP4V2 FAM168B RNMT AP1M1 FAAP100 GRIN2D GAB2 PRPF31 SIMC1 SLC38A10 ATP5F1C TMC5 PTPN1 ACOT8 BOLA3 ZDHHC14 C1orf35 SNF8 GINS4 GART ITPKC PEAK1 CREB3L4 FCHO2 AKIP1 TAF8 PHF14 WRN MAD1L1 SLBP ZNF7 ABL1 PIGQ ZFPM1 NTRK1 CBX4 KDM3A GARRE1 NRGN FUT1 SCRN2 RNF141 PNPLA8 GATAD2B IPO8 CMBL WDR55 NAV1 RNASEH2A IFRD1 TIRAP MAN2A1 H2AC6 TRIM37 ENSA SNAP47 ZNF555 ZNF681 AHCYL2 ZNF627 POLR3K MYO18A ZCCHC10 CPAMD8 STX16 ZNF28 HHAT TMEM117 SSBP4 SAAL1 SPARC TEPSIN RASSF3 SQSTM1 COA6 TLE2 ARID4B BCAN NCKAP1L CNOT6L FAHD1 MASTL SMAD3 ZKSCAN2 XPO1 CEP152 BRD4 TSLIG3B CERT1 ZNF385A NSUN6 HOMER3 GOLGA3 SAFB COG4 UTP25 DKKL1 HMBS NPLOC4 CENPA TCN1 SYNRG SLC60A2 ZNF276 ATP5F1B HCN2 WSB2 MSANTD4 ACACA EXOC4 RUVBL2 ZNF507 MRPL21 AP1G1 GRWD1 POLA2 WDR62 LONP1 GSPT1 MRPS23 PRDM4 NECTIN2 BKGD SAFB2 TACC1 SLC37A4 F12 RBM7 SNX1 GALK2 TNFAIP8 MACROD1 MCM10 UBE2J1 DNAH14 UCK2 TMEM129 MAFK EXPH5 CAPN15 SLC6A6 INPP4A LHFPL2 ZNF202 PIGG NSD2 ANKRA2 ZNF558 RECQL5 DCAF16 KAT8 SLC39A13 DIDO1 RAB11A YBX1 DGKE PNISR ZNF746 TIPE1 PSD4 STIP1 SPRTN DCUN1D5 LDLRAD3 IFT140 MFAP3 IQGAP3 STX6 RIOK1 TMEM63A BIRC6 AKAP1 INTU DSG2 HARS1 KRTCAP2 ZNF251 HNRNPLL THAP6 LSM4 FCGR2B CYCS TENT2 HNRNPA2B1 NPIPB7 PIGK FAM13B SAR1B PREP ERAP1 RPS5 MDM4 WASF1 LLGL2 LAPTM4A KCNH2 CHFR MRPL55 CCDC57 SUPT5H OBSCN PACRGL RBM39 PGPEP1 TACC3 TAOK1 POU2F1 TNFRSF12A CDC25C CD2AP OIP5 URB2 MTMR4 ICE2 CCDC32 CYP2R1 VSIG10L CDC14A TTC12 PSMD13 ANAPC7 TUBGCP5 MLXIPL KCNE3 IER2 SERGEF CHST11 ZNF629 MINDY3 ANTXR2 GLUL PTS CEP83 ZNF331 ACTR3 RFWD3 MTURN TCP11L1 ATP6V1B2 ELOB CIAO2A SNRNP70 CD164 ZNF430 SPG21 HACL2 BYSL ULK3 CORO1C ICA1 SYMPK SNRPA DOCK2 PCSK9 NCAPG2 RNASEL LBR ZNF771 PPP1R12B MEIOB PTBP1 SEC14L1 MFGE8 VEGFB VRK3 BRAT1 KIF2A ADAMTSL4 ZNF391 EXO1 BCAT1 OPA3 DENND4B FSTL3 TRAPPC9 KRI1 SCRIB FAM220A YIF1B RHAG QDPR NMRAL1 ALG6 ACTN4 YTHDC2 APBB3 EEF2 RIOK2 SLC44A5 USP1 AGAP3 ROCK2 CD33 ZNF83 DNTTIP2 RSU1 BOD1 BTNL9 MMP17 FXYD5 MMD WDSUB1 WIPI2 TELO2 TM9SF4 FADS3 POLR2L EEF2K ZFPM2 EIF3E KLHL12 AGO2 ZNF8 TIFA TMED5 CBX2 UBA6 KIAA1191 NUP93 PIDD1 LEMD2 ZFP41 DCAF8 SLC5A6 PHRF1 RALGPS2 ABCA3 BET1L DDX28 CBL PLEKHG2 ASCC3 EIF3H UBE2D2 ALPK1 TRMT11 IMPDH1 COA1 ARPC5 FAM135A CPNE7 ARRB1 MSS51 AMFR DHTKD1 POLG2 KLHL8 METTL14 TUBE1 MVD QPCTL SASS6 RTF1 ZNF121 GUF1 ASXL1 KLHL7 ANKLE2 FOXK2 ZNF100 CANT1 FADS2 AMOTL1 INTS9 CCDC86 LIN7C SLC39A14 ZC3H3 DHX34 COX7C WDPCP NEK1 NOB1 ELF2 PTBP2 TMEM144 FKBP11 IDUA ZNF616 PRKCB TNPO3 SMAD6 P2RX4 NDUFAF7 PPP2R5B RPAP3 RCSD1 CD55 PEX6 DRC4 EME1 TNRC18 XAB2 CNOT11 SRSF11 FGFR4 CTSC DENND4A ROGDI ZNF581 PRKAB2 COQ3 PPA2 UQCRQ SCAF11 COQ5 NCAPG NDUFA3 MAN1A1 CASP8AP2 POLH CLN8 RDM1 APC2 LIX1 SEL1L3 NFIX PPP1R3B RGS14 COMMD10 NUDT4 ZNF12 LSR SACK1H TAF4 STAMBP TSPAN3 PPP1R12C ZNF518B CPT1A ASPH PTGES3 TALDO1 KDM1A EZH1 PTOV1 ANKRD17 COLGALT2 USB1 RIC8A TGFB1 DDX23 TAF15 FAM114A2 FCGR2A ZNF444 ULK1 RBFOX1 TMEM175
